Source: Rummagene, which extracts columns of genes from supplementary tables. Genes are given as human symbols even where the study used another organism, and not in the table's order.

Genes (358): ABCA10, ABCA13, ACADS, ADAM19, ADAM22, ADGRG3, ADGRG4, ADGRL3, AFF3, AGFG2, AGMO, AKAP12, AKAP3, AKAP6, ANK1, ANK2, ANKFN1, ANKRD17, AOC2, AQR, ARHGAP17, ARHGAP20, ARHGEF12, ASB4, ASPHD2, ASPM, ASPRV1, ASTN1, ATOSA, ATP12A, ATP1A3, AVPR2, BAZ2A, BCS1L, BEND3, BMP5, BRWD1, BRWD3, BTNL8, C3AR1, CALCR, CAP2, CCNB3, CD22, CDH18, CDK4, CDKL5, CEACAM8, CEP135, CFAP251, CFAP43, CFAP91, CHL1, CHRM3, CKAP5, CLCA2, CLCN5, CNOT2, CNOT9, CNTNAP3, COA6, COL12A1, COL4A2, COL4A3, COL4A6, COL5A2, COL6A6, COLGALT1, COQ3, CPNE8, CRACDL, CSMD1, CSPG4, CUBN, CX3CL1, DBNDD1, DCDC2, DCTN3, DDX19B, DENND3, DENND4A, DENND5B, DGKH, DGKI, DHX36, DNAH10, DNAH17, DNAH8, DNASE1L1, DNER, DNMBP, DOLPP1, DPF1, DRP2, DUOX2, ECI1, EIF2AK3, ELAPOR1, ENPEP, ENTPD7, ENTREP1, EPB41, EPHB3, EPRS1, ERCC3, ERICH3, ESYT1, ESYT3, FAM227B, FAP, FAT2, FAT3, FAT4, FBN2, FBRS, FBXO32, FBXO39, FCGBP, FDX2, FGF7, FGFR4, FKRP, FLRT2, FOXD4, FRMPD4, FSIP2, FST, FUBP3, FYB1, GAK, GCN1, GDAP1, GDF9, GIGYF1, GNAI2, GNL3L, GOLGA3, GOSR1, GPC4, GPC5, GPM6A, GPR87, GRIA2, GRPR, HECW1, HELLS, HINFP, HIVEP1, HMCN1, IGSF1, IL7R, INSC, IPO9, ITGA5, ITGAV, ITPR2, KANK2, KCND2, KCNH5, KDM3B, KIF20B, KIF3B, KLF13, KMT2B, LAMA1, LAMA3, LARS1, LGALS9, LGSN, LMLN, LONRF2, LRBA, LRP4, LRRC4C, MANEA, MAP2K3, MAPT, MCMBP, MECP2, MED12L, MEF2D, MEIS1, MIA2, MKI67, MMP1, MRM1, MS4A6E, MTMR11, MTPAP, MUC6, MXD1, MYL6B, MYLK, MYO3A, MYO9A, MYOCD, NARS1, NAV2, NBAS, NBEA, NBPF15, NCOA6, NEK11, NFATC2IP, NFATC4, NFIB, NLGN1, NOX4, OAS1, OR1C1, OR2A14, OR2L13, OR8A1, PABIR3, PAFAH2, PARG, PARN, PATJ, PCDHB11, PCDHB5, PCDHGA1, PCDHGA12, PDE4A, PDE7B, PFAS, PGAP2, PGM5, PGR, PHF11, PHLPP2, PHYKPL, PIGU, PLCB4, PLEKHA7, PMFBP1, PMS2, PNPLA6, POLH, POLR3E, POTEG, PPP1R26, PPRC1, PRAMEF1, PRAMEF11, PRKCB, PRKG1, PRSS12, PSG8, PSMD13, PTCHD1, PXMP4, QSOX2, RAC1, RAI2, RAPGEF5, RASGRP1, RELN, RFX1, RFX6, RHBDL3, RIMBP3, RNF11, RNF4, ROS1, RPAP1, RTL1, RTN3, RUBCN, RYR1, RYR3, SACK1B, SCAF8, SCYL3, SH2D2A, SIRPB1, SIVA1, SLAMF9, SLC15A2, SLC16A7, SLC26A9, SLC27A5, SLC30A8, SLC38A1, SLC49A4, SLC4A10, SLC4A5, SLC6A4, SLC8A1, SLC8A2, SMARCA4, SMARCAD1, SMARCD3, SMC5, SNTB1, SNX24, SSPN, STC1, STOX1, SVOPL, SYTL5, TARBP1, TBC1D14, TBC1D3, TBC1D32, TBX15, TCEA3, TENM3, TGFB1I1, TGIF1, TGM1, THOC2, THRB, TMA16, TMEM127, TMEM237, TMEM68, TNC, TNR, TNS1, TNS3, TOPBP1, TP63, TRPM8, TSHR, TSNARE1, TTBK2, TTC16, TTC7A, TTN, UNC5A, UNC79, USP28, USP31, USP42, USP9X, UTP25, VCL, VSTM4, VWCE, WDR59, WDR72, WWP1, XYLT1, ZBTB7B, ZBTB9, ZC4H2, ZDHHC7, ZFPM2, ZFYVE19, ZNF136, ZNF169, ZNF274, ZNF277, ZNF451, ZNF569, ZNF607, ZNF79, ZNF804A
Column: Table_5.XLSX-Table_S5-Unnamed_13
Caption: mutations were extracted for prediction and resulted in 59,726 peptides and 372,252 HLA-peptide pairs (**Table S5A**)  (A) HLA-peptide pairs created by the data from Tran et al., Gros et al., and Zacharakis et al. with their predicted binding scores and immunogenic scores. (B) HLA-peptide pairs created by the data from T Stronen et al. with their predicted binding scores and immunogenic scores  Click here for additional data file

Paper: PMC6838785
